Gene lists read by software from the paper's tables and supplementary files (Rummagene). Names were converted to human gene symbols, whatever the organism studied; row order is not kept.

Genes (15): IFIT2, IFI44, PARP14, IFITM1, IFIT3, RSAD2, MX1, TRIM22, OAS2, IFIT1, TREML4, ACTB, CMPK2, C1S, MX2
Column: uqad006_supplemental_file.docx-0-
Caption: highest percentage of infection (70%) and lowest cell death (10%), which abrogates gene regulation (**Fig. S1**)  Click here for additional data file

Paper: PMC9936219
